Gene lists read by software from the paper's tables and supplementary files (Rummagene). Names were converted to human gene symbols, whatever the organism studied; row order is not kept.

Genes (1006): TBX19, MYBPC2, SEL1L, DHRS2, MYL1, C1orf94, NPS, XYLB, IL5, FBXO24, DRC5, DKK1, SCGB3A2, CSN2, TREML2, SLC22A1, AQP12A, AP5B1, CA7, CCDC89, CBLIF, AKR1C4, GIMD1, AURKC, C4BPA, DNAAF8, GSTA3, ABCF3, WBP2NL, LYPD2, EPB42, HPX, PLA2G1B, SMTNL1, STARD6, LGALS14, AKR1D1, KLK4, SPATA33, GPR50, TSHR, MYRFL, PSG5, DEUP1, INHBC, LBX1, TMEM181, GAS2L3, UBQLNL, DYNAP, PROP1, SLC22A9, FBXW12, MCM2, CCL25, CYP2A6, SFTPC, OR2W1, CYP17A1, BSND, C19orf38, SFTPB, OR10P1, NCF2, FABP6, IL21, SAA1, INCA1, PGA4, CEACAM7, TNFRSF8, SLC15A1, GYPB, UPK1B, FOXE1, LCN1, NLRP12, PPY, TGM3, ITIH2, GKN2, OXT, FOXR1, IL21R, PRR32, OR2AT4, NAPSA, AMD1, KCNV2, TPM3, PLG, ALB, TRAPPC3L, BPIFB2, SCGB1A1, NCMAP, SPACA5, PGLYRP1, MUC17, SLC26A3, LCN12, APCS, NXPE4, DUSP9, CFHR4, RAG2, CYTL1, RAX, SLC25A37, COIL, POU1F1, CA3, H3-4, ATP6V1G3, MEP1B, CYP11B2, FBN2, MYF5, PRLH, CCDC158, CLEC18B, OR6B3, TGFBI, OR5D14, SPATA31H1, ZNF280A, RBPJL, PAGE4, A1BG, NEB, C11orf42, KCNK16, DYNLT2, TMEM72, NXPE1, C11orf65, ITIH1, F9, CLIC6, OR10H1, PBX4, ZG16B, MSS51, SFTPA1, LACRT, ASB12, CXCR2, OR8D4, NANOS2, KLHL41, MAT1A, SYCN, DHX34, CACNG1, OSM, TPO, PRSS55, PSG2, PDZD9, UMOD, FAM229A, XRRA1, RLN1, VASH2, CSH1, C4BPB, HSPA1L, TCN1, IL1R2, MYF6, KLK3, UCP3, YBX3, CCR8, SELL, SERPINA11, TNNI1, CACNA1S, ALOX15, PATE4, PTF1A, MEX3D, ECPAS, TMEM114, NPVF, SPI1, EED, AHSG, IGFBP1, ZNF318, CSHL1, STATH, MYOZ3, XYLT2, FDCSP, GNLY, SLC22A4, UBTFL1, CYP7A1, OR14J1, NFAM1, BMP10, STAC3, ZBTB20, PRR27, DRC10, PPP1R27, SLC10A1, EGLN1, SPDYE2, CLDN34, CUZD1, TGFBR3L, SAA2, SBK3, CPA2, C2orf42, FDXR, ART1, TNFRSF10C, IL4I1, CCL22, GGN, TTC36, SELENBP1, ANGPTL7, SLC27A5, CPO, SPATA21, MPZ, ADH1A, ZP1, ANGPTL3, SLAMF7, CYP1A2, ZAR1L, OSBPL11, APOBEC1, SERPINA1, CYP2E1, PGA3, CACNG6, ZNF705G, CPS1, SULT6B1, TSHB, SCTR, ATP4B, ABCG8, SLC17A8, CHRNA2, FOLR3, MLN, RAP2C, SLC13A5, PLEKHA4, SPINK1, CA1, CLDN16, PNLIP, GH1, GP2, TCHHL1, SDS, AGER, CRYAA, CHRNA1, KLHDC8A, CLCNKB, USP17L17, SLC22A12, PNLIPRP1, SLC2A2, IDI2, CYP26A1, SERPINA5, KCNE2, ALAS2, CCL28, MYOZ1, HCRT, SLC22A10, CLEC18C, ADAM21, ADH6, DEFA5, NPPA, FCN3, GSC2, TAF7L, MAJIN, CA9, MIOX, INS, CLPSL1, NEUROD4, TSSK6, CYP21A2, OAZ3, TREH, AQP12B, OR6B2, APOA4, FCGR2A, CYP2B6, CLTRN, SLC6A18, TSSK4, ARX, PATE1, CDIN1, LBP, OTOP3, GOLGA8J, POTEG, GRK1, CELA2B, RAPGEF6, HTR3C, CPA1, IL9, ATP2A1, UTF1, SLC25A47, RAD54B, DEFB106A, PILRA, COL22A1, ACOT12, FABP2, PRAMEF10, CRISP3, FXYD4, CELA2A, NOX1, ADAM20, CEACAM8, SPIC, PRH2, LILRB3, PTH, VGLL2, CALHM6, PRDM7, LRRD1, WFDC13, SLFNL1, OR5H15, PABIR3, MYH2, BPIFB4, OR10G3, C19orf67, CRP, SPANXB1, KRT37, SLC26A7, CCDC116, DHH, GNRHR, REG1A, PON1, LEAP2, LRWD1, MYBPC1, ERICH2, ERP27, GBP6, HFM1, TFF2, GHSR, TTC29, HBB, SLC4A5, HBA1, CYP11A1, MRGPRG, F12, WDR88, PTH1R, SMLR1, C12orf71, TMEM233, KIF19, MEIOC, CPN1, CD72, RTP3, PRSS3, PGA5, CLTCL1, APOA5, OR2V2, MOV10L1, HTN3, SLC22A11, RAPSN, C16orf96, LILRA5, FDX1, NAT8, SLC6A19, HABP2, REG1B, MBL2, MORN3, TFAP2D, UPK1A, BMP8B, SFTPA2, FPR1, TMOD4, HP, DNASE2B, GBP7, IFIH1, OPTN, F2, MYO15A, ANXA10, DEFA6, MAFA, CIMIP2A, MYOG, LIPJ, KLF1, OR52N5, SLC5A2, KLHL33, ORM2, ALPI, PROCA1, PDILT, PRR20C, NPIPB8, HTN1, DDB1, ASB16, RAD23A, KLHL40, MOB4, FXR1, CDHR2, CXCL13, CYP8B1, SLC12A1, CFHR5, WHR1, FGG, CIB2, CLDN25, CLPS, OR8G5, OR8G1, ZP4, OLAH, LCA5L, GAST, MS4A12, MMP8, ACTN3, FGB, ACRBP, RNF32, LRRC26, NKG7, TNNT3, AQP6, PIP, PROK1, IYD, USP17L25, P2RY10, SULT1C3, KCNA7, APOC2, SMIM32, MYH1, C9orf43, CYP2C9, SMR3B, FEZF1, XPO6, ITGB8, H2BW2, HAO1, CCDC7, CTRB1, NR0B1, BEST3, NEK1, CD226, REG3G, CYP2D6, EBLN1, GCKR, IL36A, SLC25A29, NCR2, IFI44L, PIH1D2, OTP, RUMY4, PMP22, STK31, SIX6, BHLHA15, TMEM207, MYL7, RNASE9, TRIM48, IAPP, BAAT, OAS2, TEKT3, TM7SF2, USP50, SMTNL2, ACP3, MASP2, HGFAC, RNASE8, KLK1, RGPD4, AVPR1B, EBI3, SLC7A13, LY6G6D, PRAMEF33, PDIA2, MTPAP, SERPINF2, SLC34A1, KLK2, CHIA, UCN2, SNX31, TEKT5, MNDA, CXCR1, TRIM74, SLC45A3, LEMD1, DRICH1, SLCO1B1, PPDPFL, CHRNG, C5, OR13G1, OR4N5, NPHS2, CSF3R, OR5AK2, GCG, SLC22A14, ORM1, MYBPHL, KDM8, FOXB2, RNASE2, LYG1, FNTB, PROK2, SLC7A9, SERPINI2, SLC6A3, LRRC30, GSTA4, C8B, CAMP, SLC38A4, TMEM52B, CEL, ARHGAP19, WNT10A, CFAP53, CYP11B1, GPX6, GKN1, ADH4, LTA, BPIFB6, GPR15, AVP, SEMG2, CLRN1, SLC22A2, RDH16, GJA10, SAA4, FAM9C, TFR2, MS4A10, LDHAL6A, UGT2B4, AICDA, ATF5, IL27, PP2D1, FAM47C, AHSP, YIPF7, TMEM225B, MUC12, CPB2, SPATS1, CTAGE6, VTN, SLC26A4, H2BW1, CYP2C8, DDIT4L, SCP2, APOA1, MS4A15, HOXB13, APOC3, SLC4A9, ELL3, WFIKKN2, APOF, GIP, CCKAR, RYR1, INHBE, TTR, CD80, LRRIQ3, OR52D1, ALAS1, SLC9A4, BMP15, CFHR2, CYP2A7, MUC5B, R3HDM4, OTOP2, PAX2, CFHR3, NUP210L, ALPL, CGA, NPTX2, CRYGN, MALRD1, TREML1, ATAD5, DCXR, OR5H2, SLC22A13, PWWP3B, ACR, STAB2, C16orf95, SLC5A9, HRG, SLC25A2, KCNK3, GGTLC1, MC3R, FAM228A, SYNGR4, IFITM5, GPR119, CCDC166, CYS1, NR1I3, ADGRE3, MX1, TFF1, FCER2, RNF123, SLC22A6, TM4SF20, NPIPB6, COLEC10, RFPL3, MT1B, HSD3B2, PAPPA, CD5L, LIPC, TAT, ERICH6B, KDM4D, VSIG1, IFIT1B, CPN2, ADGRG3, BIRC7, C8G, CALCR, AMY1A, IGF2BP2, TRIM49C, HBA2, HBG2, LALBA, G6PC1, BSX, HBD, ITLN2, CATSPERE, OR52N1, SOAT1, CFAP210, AKR1B1, TG, PCSK4, BTBD18, CCHCR1, DRP2, C9, BTLA, AQP2, EQTN, MUCL3, CD70, IZUMO4, ACTRT3, SMR3A, ANKRD23, PROC, AMTN, SIRPB1, TLR7, SHBG, PDX1, CD300LD, IRF4, SLC5A5, RBP2, KIRREL2, ABCG5, SLC30A8, PROZ, TMEM38A, PRR4, GH2, ZNF613, ACE, CHRND, CCR3, PRSS1, TPTE2, DUSP29, TDO2, AMBP, CTAGE9, FBXW10, SLC22A8, FBXO39, FGF19, GZMH, REN, CCM2L, GHRL, CCDC62, GZMB, LIPF, DEFB125, FHL3, RNASE3, CELA3A, AMY2B, GHRHR, NLRP5, MYH4, HMGA2, GARIN2, LYZ, SLAMF1, PCNT, AFM, FGF5, MAPK12, SPA17, POTEM, ASCL3, TGM4, GAL, WDR64, KLHL10, HORMAD1, LHX3, CYB561A3, TNNT1, IFI30, TNF, IGSF1, GATA1, KRT24, CELA1, ODF2, CDH16, IFNA2, ARL13A, CELA3B, SLC25A39, SLCO1B3, HBQ1, PZP, TOMM20L, LYLDT1, MYH8, SLC38A5, SPDYE1, AGXT, LONP1, APOA2, CLC, VN1R2, LIM2, ZNF804B, OR6F1, PRG2, TMPRSS15, DEFA1B, MYOT, CTRC, G6PC2, DEFA3, MARCHF10, CHRNA10, SAYSD1, C8A, POMC, MUC7, SPINK4, FFAR2, ALOX5AP, MYOD1, EFCAB6, ADAD2, JSRP1, ATP4A, UGT2A1, CA5A, OR1J4, FCAR, NPC1L1, SFTPD, MYCBPAP, RGPD3, VNN2, TRIM72, MAP3K15, KRABD1, SLC10A2, ZFAND4, CALML6, NAALADL1, OR5M11, AMY1B, UROC1, FXYD2, VN1R4, SCARB1, CTSE, AMY2A, LPA, LECT2, UPK2, SMYD2, SLC5A10, OVGP1, OR6B1, IFITM2, INPP5J, CBY3, TNNI2, FCGR3B, CYP3A7, CAPN14, LPO, PRL, OVOL3, UGT2B10, CST7, FGA, TRHR, SLC12A3, SLC35G6, PRKAG3, MCEMP1, SERPINA7, CTRL, MME, FPR2, FSHB, AMY1C, SLC47A2, HBM, PRG3, CCR9, CLDN19, LHB, SBK2, CRYGC, CYB5B, MCCD1, GLYATL2, PYGM, PRX, SPATA45, SPMIP3, FUT7, MUC5AC, KRT76, OPRPN, PGLYRP2, PMCH, F13B, FGF4, CLEC17A, FAM163A, TTPA, CEMIP, SPP2, JPH1, CALCA, ATP6V0D2, HSD17B13, MYL11, C12orf42, SLC17A2, SLC9B1, CPB1, FETUB, ANKRD30A, MS4A8, CEACAM3, FGF6, SLPI, SI, HAVCR1, MST1, CCT6B, HMHB1, VRTN, ASGR2, CD177, SERPINA6, STAR, PGC, HIRA, TEX22, OR10G4, ASB4, SLC13A3, AMPD1, CFHR1, CABYR, SELPLG, SPDYA, CLCN1, ADH7, EPX, OR4L1, GAL3ST2, ANKRD61, GC, ROS1, LRRC18, POTEH, KCNJ1, CLEC4M, KLKB1, SYCE2, SLC22A25, C6orf58, HSD17B6, MYL4, ASGR1, MYLK2, MC2R, TNNC2, SAXO5, SIGLEC12, ODAM, TMEM174, SERPINA10, PRAMEF1, SEMG1, NUPR2, CTRB2, KIR2DL1, APOH, DEFA1, BPI, AS3MT, FCN1, PLGLB2, CASQ1, SERPINC1, NFE2, FIMP1, ATP1B4, BABAM2, HBG1, F7, PSG1, SERPIND1, FGF21, ITGAD, MGARP
Column: 41598_2019_43829_MOESM3_ESM.xls-1_018_tissue-spec_x_6-ensembl_gene_id
Caption: Tissue-specific genes constituted a small fraction of all human protein-coding genes (Supplementary Data **1**)  Dataset 1

Genes (1007): ZNF804B, ZP1, SAYSD1, ODF2, MAJIN, SLC5A5, MS4A15, KRT37, SPINK4, PP2D1, TEKT5, OAS2, SPATS1, CYP11B2, SPACA5, VSIG1, C4BPB, HAVCR1, USP17L17, INS, PMP22, OR14J1, SERPINC1, GAL, PRL, KLF1, NR0B1, ALB, H2BW1, PAX2, MYBPC2, CCKAR, FDXR, KRT76, PCSK4, MUC17, SLC22A10, PDIA2, MALRD1, KCNK16, SLC22A1, PRR4, NPTX2, SPATA21, KLHL10, GNLY, PSG1, OR10P1, MOV10L1, SLC4A9, OR13G1, NEK1, KLHDC8A, PGLYRP2, SLC6A18, DEFA3, HTN3, SLC7A9, DRC5, PGA3, NAALADL1, RAG2, TPO, MYRFL, CD226, SPMIP3, GGN, OR2V2, MYH2, NAT8, DNAAF8, KLHL33, FCGR2A, CPB1, LIPJ, UBTFL1, TMEM207, MYOG, CACNG6, USP50, LBX1, CSN2, PLA2G1B, MOB4, KRT24, HFM1, LRRD1, CFHR2, CXCR2, AKR1D1, PILRA, ALOX5AP, PGA4, AQP6, FCER2, MTPAP, LYLDT1, MST1, KLKB1, IGFBP1, ATF5, SAA4, WFIKKN2, CFHR3, POU1F1, NXPE1, AQP12B, VGLL2, SLCO1B1, CUZD1, OSBPL11, PGC, GH2, VTN, KLK4, RTP3, FAM229A, C2orf42, RLN1, KCNE2, GATA1, OR8G1, DCXR, CCDC89, ART1, IRF4, BTBD18, CXCR1, CCR8, MYL7, REG1A, RGPD3, CFHR1, FDX1, UPK2, C8G, H2BW2, FOLR3, ZFAND4, CPO, CRYGC, ADGRG3, SMLR1, IFIT1B, IFNA2, CHRNG, CYP2D6, CELA2A, ALAS1, HBD, CA9, LONP1, FBN2, HSPA1L, SLC13A3, NLRP5, OR10G4, LDHAL6A, NFE2, CLEC4M, CCL25, FGA, PRLH, SLC22A6, IYD, SFTPA2, IFITM2, RNF123, LRWD1, HABP2, NANOS2, ZNF318, SCGB3A2, MEIOC, BPIFB6, POTEM, SBK3, MYOT, IFITM5, ROS1, OR6F1, UGT2B10, ATP6V0D2, SERPINA6, IDI2, DYNAP, INPP5J, SPA17, CPB2, TGM3, MAP3K15, ATP2A1, SLC34A1, PATE1, TRHR, SLC6A3, UGT2A1, BIRC7, REG1B, FGF21, MRGPRG, AQP2, CD80, MUC7, NCF2, LRRIQ3, OR52N5, CFHR5, ASB12, ORM1, SLCO1B3, GKN2, EED, TBX19, TNNI1, CAMP, AMY1A, CSF3R, ASGR1, LHX3, OR4N5, SLC47A2, GPX6, ACTN3, CALML6, SYCE2, TMEM225B, HTR3C, KDM4D, SFTPB, MYOZ3, TTC29, TMEM72, OR6B3, SLC26A7, TGFBI, KLHL41, SPIC, HSD3B2, TRIM72, PPY, IL9, SPATA31H1, GAST, LIM2, FGF19, TDO2, NKG7, H3-4, CLCNKB, SNX31, ITIH1, CCL22, MNDA, FEZF1, OPRPN, UROC1, HBG2, IZUMO4, CPN2, C4BPA, PTH, SFTPC, GGTLC1, SLC4A5, ZBTB20, APOC3, OVGP1, CPA1, KDM8, CLEC18C, CYP2B6, SLC7A13, NPC1L1, OR6B1, INCA1, SMR3B, TTC36, LRRC30, GC, TFAP2D, NOX1, C16orf95, SERPINA7, FFAR2, CRYAA, CAPN14, GSTA4, KIRREL2, TNNT3, HPX, SLC5A9, DNASE2B, SPP2, ERICH2, SLC9B1, CABYR, GHRHR, PRAMEF1, UMOD, CYP11A1, SLC5A10, SLC22A12, CST7, TFF1, WBP2NL, HIRA, TSHR, GSTA3, SLC22A13, PABIR3, MASP2, CTRL, CCT6B, PRAMEF10, OR5D14, C19orf38, COL22A1, UPK1B, SHBG, FGB, SIX6, CYP11B1, ZNF613, PRSS1, PATE4, MYL4, WDR64, ADGRE3, SYCN, FSHB, MCEMP1, MIOX, FXYD2, SLC22A14, CELA2B, BMP15, CYP2E1, RNASE8, PRDM7, SMYD2, LRRC18, ATP1B4, G6PC1, VN1R2, FPR1, SLC35G6, HMHB1, C9orf43, CSHL1, SLC25A29, REG3G, KLK3, CCDC7, RAPSN, COIL, GKN1, LYZ, ATAD5, C1orf94, FCAR, DEFA1B, H2AC19, AMY1B, MLN, OR4L1, CLPS, GHSR, SLC38A4, ARHGAP19, IL36A, OTP, MUC12, ABCF3, FAM9C, ACE, SLFNL1, PON1, CLRN1, SCP2, EFCAB6, MYH4, PDX1, NLRP12, HOXB13, WDR88, MAFA, HP, TEX22, FCN1, SLC5A2, OR2AT4, BAAT, SERPIND1, TTR, CDH16, POMC, OTOP3, NOX5, AS3MT, CYS1, CELA3A, SLC9A4, FBXO39, KCNA7, MYCBPAP, CTRC, SLC22A8, YBX3, CD5L, FGF6, GIP, AMY2B, CYP7A1, CYB5B, USP17L25, ADH4, OPTN, ALOX15, CCR3, ADH1A, PRR20C, SI, LGALS14, AKR1C4, KLK1, DEFA1, SDS, ERICH6B, SELPLG, STAR, SCTR, NAPSA, DRICH1, SLC10A2, PRSS3, MYL11, TGFBR3L, SLC22A9, PROC, DEFA6, KIF19, OLAH, CLDN25, ZNF705G, PCNT, BHLHA15, TREH, AMY2A, CYP2D7, AICDA, OR5M11, APOA5, LECT2, LYPD2, MC2R, PSG2, BSX, ACP3, STARD6, CYP26A1, OR6B2, SPI1, LACRT, AMPD1, ASB16, MYL1, CTAGE6, PGA5, SLC22A2, SPDYE2, TNFRSF8, CRISP3, SERPINA5, CELA1, TCN1, ZAR1L, ALPI, SERPINA1, UBQLNL, ITGB8, NUPR2, CHRNA2, MYLK2, STATH, DHX34, CYP2C9, UCP3, RBPJL, ARX, ARL13A, EPX, C5, NPIPB6, PRX, CIB2, PPP1R27, TMEM114, IAPP, FHL3, SLC13A5, LBP, CTRB1, ZG16B, ZP4, CSH1, VNN2, FCGR3B, ZNF280A, BEST3, CLDN19, CYP2C8, SERPINF2, PNLIPRP1, SMR3A, CCL28, MS4A8, XYLT2, CLEC17A, GP2, SPATA33, FOXR1, RNASE3, WFDC13, SMTNL2, ASGR2, ABCG8, PRKAG3, SPANXB1, MBL2, PLGLB2, P2RY10, ANXA10, SPDYE1, CEACAM3, ASCL3, DRC10, TREML1, C8B, RDH16, CACNG1, ECPAS, MARCHF10, LTA, OR5AK2, ITIH2, NPHS2, PWWP3B, WHR1, CYP1A2, PZP, MX1, IFI44L, INHBC, TNNC2, SLC30A8, APOA2, CTSE, DKK1, CTRB2, UTF1, PTH1R, CA1, SLC22A25, ABCG5, PGLYRP1, ANGPTL7, C8A, FAM228A, DDIT4L, EGLN1, SAXO5, OR1J4, COLEC10, RYR1, HRG, PLG, C12orf42, CBY3, ASB4, AGER, CYTL1, TMEM52B, OXT, BSND, ITLN2, CYP2A7, LCA5L, SPDYA, AHSP, ACOT12, UPK1A, MAPK12, MUC5B, WNT10A, HBA2, STAC3, CEL, INHBE, MYH8, JPH1, CALCA, LRRC26, C16orf96, APOA1, RNF32, TMEM38A, HMGA2, PROK2, ODAM, CPS1, MUC5AC, ANKRD23, ELL3, MEF2B, KLHL40, CTAGE9, TNNI2, ACRBP, FCN3, LILRB3, PIP, NEB, A1BG, NCR2, DEFB125, SLC25A37, DUSP29, NEUROD4, MYH1, BMP8B, AURKC, ADAM21, ADAD2, CYP8B1, NFAM1, SLC17A2, RFPL3, RUMY4, FPR2, CACNA1S, OR5H2, XRRA1, DHH, FDCSP, FXYD4, CRYGN, CA5A, CYB561A3, MORN3, TTPA, CD72, ERP27, PLEKHA4, POTEG, REN, NPS, TRIM49C, SLC2A2, XPO6, TM4SF20, BMP10, OTOP2, LY6G6D, FETUB, SERPINA11, CA3, MCCD1, HORMAD1, GJA10, ANGPTL3, CPA2, RNASE9, IL1R2, RAPGEF6, RAP2C, DRP2, TMEM233, SPINK1, SERPINI2, SULT6B1, DHRS2, SLC6A19, SLC45A3, TRIM48, MS4A12, LCN1, CEACAM7, RAD54B, JSRP1, APOH, SMTNL1, SLC25A39, PROCA1, XYLB, GAS2L3, SLC27A5, C11orf42, HSD17B13, APOC2, PAGE4, MC3R, SERPINA10, PROP1, IGSF1, NPPA, HBG1, DEFB106A, SLC38A5, AMTN, TM7SF2, CCR9, TFF2, BPI, UCN2, GOLGA8J, HCRT, MSS51, HBB, R3HDM4, APOA4, FGG, MYO15A, FAM47C, APOF, DDB1, CD300LD, GCG, DEFA5, PSG5, C9, TGM4, SLAMF1, HSD17B6, FBXW12, SEMG1, F12, KCNJ1, ATP4A, TG, PTF1A, CLCN1, MYOZ1, C6orf58, CXCL13, STK31, EPB42, CALCR, CDIN1, CHIA, IFI30, GIMD1, SIGLEC12, MYBPHL, GBP6, GCKR, SLC26A4, PAPPA, FGF4, SFTPA1, TPTE2, SELL, CHRND, GPR50, OR10G3, RAX, IGF2BP2, MMP8, GZMH, CFAP210, MGARP, FBXO24, LPO, TMEM174, ADAM20, RAD23A, SLAMF7, LIPC, MEX3D, MAT1A, NXPE4, GNRHR, AKR1B1, OR8G5, PRR27, KLK2, HBA1, CCDC166, RFLNA, OVOL3, CLTCL1, CYP3A7, TMOD4, PROK1, KCNV2, PNLIP, SLC25A2, EQTN, FOXB2, TSHB, TLR7, CASQ1, POTEH, MUCL3, SAA2, CD70, NPVF, TREML2, TMEM181, ALAS2, TMPRSS15, HTN1, F9, GBP7, SLC12A1, CFAP53, AFM, TEKT3, FNTB, OR52N1, HBQ1, LIPF, SBK2, SFTPD, NCMAP, KIR2DL1, ORM2, HBM, TSSK6, CCM2L, SIRPB1, GARIN2, TFR2, GHRL, SAA1, PMCH, GSC2, AP5B1, AMY1C, PRR32, GRK1, IL4I1, PRG2, GYPB, CRP, EBLN1, ALPL, CLDN16, SLC15A1, CA7, CATSPERE, PRSS55, FXR1, BPIFB2, GZMB, LYG1, ADH6, BTLA, SLC26A3, APCS, LCN12, AVP, TOMM20L, PPDPFL, MCM2, TRAPPC3L, FAM163A, CLIC6, TAT, MYF6, OR10H1, PYGM, IFIH1, IL5, PRH2, MPZ, AMBP, FGF5, NUP210L, PROZ, AVPR1B, CDHR2, SEMG2, TCHHL1, SLPI, ACTRT3, C12orf71, CGA, CYP21A2, CHRNA10, HGFAC, TSSK4, SLC22A11, TNFRSF10C, CLTRN, LHB, IL27, KCNK3, SLC25A47, FUT7, FOXE1, CCHCR1, ATP6V1G3, EBI3, PIH1D2, AMD1, OR2W1, HAO1, G6PC2, UGT2B4, LALBA, TNF, FBXW10, PBX4, PDZD9, MYBPC1, CALHM6, MYF5, ITGAD, VN1R4, GAL3ST2, MYOD1, SLC10A1, TRIM74, SLC17A8, CCDC62, AHSG, GLYATL2, ACR, MS4A10, RGPD4, CLPSL1, OR8D4, MME, RNASE2, SULT1C3, KRABD1, PRG3, IL21, BPIFB4, BABAM2, ADH7, VASH2, PDILT, DYNLT2, FIMP1, C11orf65, CCDC116, ANKRD30A, LPA, RBP2, LEAP2, SCGB1A1, IL21R, SLC12A3, OR52D1, F13B, CCDC158, CELA3B, TPM3, SPATA45, F2, CYP17A1, SYNGR4, OR5H15, FABP2, SEL1L, TAF7L, DUSP9, ANKRD61, GPR15, SLC22A4, CLC, VRTN, APOBEC1, ATP4B, SOAT1, CPN1, AGXT, NPIPB8, GPR119, F7, C19orf67, MT1B, CFHR4, FABP6, CYP2A6, YIPF7, CEACAM8, STAB2, CEMIP, CD177, LEMD1, DEUP1, GH1, CIMIP2A, OAZ3, SCARB1, MEP1B, CHRNA1, SELENBP1, NR1I3, OSM, AQP12A, TNNT1, LILRA5, CLEC18B
Column: 41598_2019_43829_MOESM3_ESM.xls-1_018_tissue-spec_x_6-gene
Caption: Tissue-specific genes constituted a small fraction of all human protein-coding genes (Supplementary Data **1**)  Dataset 1

Genes (553): C8B, PRR32, ATP6V0D2, TMEM207, OR6B2, CEL, TDO2, AS3MT, KLHL41, SERPINA11, ORM2, AQP12B, SFTPD, CHRNG, MS4A10, PGC, NR0B1, PLA2G1B, MPZ, CCR8, MYBPC2, AGER, CYP11B1, ODAM, SULT1C3, MME, HBM, CTRC, TMEM181, RBPJL, HBG1, PDX1, SEMG1, GPR50, MYL4, NXPE4, APOC3, RAG2, ATP2A1, TG, PRSS3, SERPINF2, LEAP2, C8A, HBA1, TPO, R3HDM4, PROK2, CELA3B, CD5L, F12, LBP, REG1B, CBLIF, PON1, KLK3, ITIH1, CFHR1, SBK2, BPIFB2, PATE1, MASP2, AFM, CYP2C8, ACTN3, RAPSN, MYOZ1, GIMD1, REG1A, AHSP, DEFA6, ADH7, CLEC18B, SI, SCGB1A1, UROC1, FETUB, CHIA, PRX, SFTPB, TTC36, CXCR1, CPB1, FXYD4, SMTNL1, CLC, MALRD1, RAP2C, CYP2C9, LHX3, ASGR1, CXCR2, WHR1, BPIFB6, GKN2, MYH8, KLKB1, UPK1A, RAPGEF6, JSRP1, F13B, F7, C9, DRP2, YIPF7, TNF, CYP2A6, CTRL, CYP7A1, LALBA, GBP7, ANGPTL3, CACNA1S, AMY2A, IDI2, OR10G3, RNASE8, JPH1, TGFBR3L, KLHL40, OR5AK2, FHL3, HPX, ANXA10, SLAMF1, CCDC7, PLG, CFHR5, SLC22A10, MYL1, CYP1A2, G6PC2, CYP8B1, GIP, CFHR3, CFHR2, PGA4, STATH, STAC3, ZP4, ATP6V1G3, CACNG1, HTN1, SFTPC, GHRL, AGXT, SEMG2, HBD, BPI, TSHB, MC3R, TMEM174, ADH4, CD300LD, TFR2, ALAS2, FOXB2, AKR1C4, MYOT, HBA2, AHSG, PGLYRP1, ACP3, FPR1, UCN2, CYP2B6, APOC2, SLCO1B1, COL22A1, SLC22A12, SFTPA2, F2, SLC22A1, AMY1A, AVP, CASQ1, GNLY, MYH4, NEB, LGALS14, HMGA2, RTP3, CYP17A1, SLC13A5, TNNT3, ZNF280A, HGFAC, PNLIPRP1, FABP6, KLK4, VGLL2, MUC7, BSND, CTSE, CYB561A3, FAM229A, DEFA1B, SLC25A37, SLC22A6, SERPIND1, CLRN1, CST7, TRHR, AMY1C, CSN2, KRT24, FCAR, CACNG6, NFE2, CD70, MUC5B, NR1I3, ANKRD23, PGLYRP2, BMP8B, FFAR2, OXT, CLPS, AMY2B, C6orf58, F9, CYP11A1, NPHS2, LHB, LTA, TNFRSF10C, CRYGN, GLYATL2, PIP, CLCNKB, OR10H1, UGT2B10, AVPR1B, HCRT, RNASE2, GRK1, GKN1, POTEG, ALOX15, PTF1A, VNN2, OR10P1, FDX1, MAP3K15, PRKAG3, TFF2, IFIT1B, CPO, NPPA, SLC17A2, BAAT, HAO1, UCP3, SLC34A1, NEUROD4, FGA, MYH1, MYBPC1, SLC22A13, SAA4, OTOP2, SLC30A8, KCNJ1, TTPA, AMBP, MNDA, CDH16, CTRB1, MYL7, APOA2, AMY1B, SFTPA1, PRH2, DUSP29, TSSK4, CELA2B, NPVF, CA5A, RBP2, MEP1B, FGG, TRIM72, DHRS2, ATP4B, ADGRE3, G6PC1, AQP6, MYH2, MS4A15, MUC17, CPA2, TAT, PDILT, SLC22A8, TNNI2, MUC12, APOA5, BABAM2, ORM1, FDCSP, TFF1, FGB, MGARP, POU1F1, INS, AICDA, SLC7A13, CCKAR, HSD17B6, ITIH2, GHRHR, SLC22A25, TSHR, GP2, CGA, ASGR2, CLTCL1, GAST, CUZD1, C8G, UGT2B4, SLC5A2, NCF2, NXPE1, A1BG, GPR119, GYPB, SERPINA6, ART1, CCL22, PGA5, SLC4A5, GNRHR, OVGP1, SCGB3A2, MYO15A, ABCG5, OR6B3, FGF21, FCGR3B, NEK1, SLC26A4, PSG5, FSHB, SYCN, HBG2, ERP27, SOAT1, MSS51, CTRB2, SLC22A2, UPK2, SERPINI2, PRAMEF10, SDS, TGM4, CEACAM7, HP, TNNT1, LPO, NPIPB8, MYLK2, KIRREL2, APOA4, SERPINC1, FGF6, APOF, PRAMEF33, FAM163A, BPIFB4, PMCH, BMP10, CELA3A, INHBC, AQP2, COLEC10, PNLIP, SPP2, KRT76, PAPPA, LECT2, CHRND, TM4SF20, NAALADL1, AKR1B1, GAS2L3, POMC, PPY, SLC12A3, PRG3, MAT1A, ALB, FBXW12, GH1, HTN3, PLGLB2, KCNE2, SLC25A47, KLK1, CAMP, BSX, ACOT12, PAX2, SMR3A, CPN1, RAX, DEFA5, IYD, CAPN14, ALPI, CALHM6, LYG1, SLC5A10, SELL, NLRP12, STAR, CLCN1, SPINK1, ADH6, SLC27A5, CPS1, PROP1, CELA2A, DYNAP, FGF19, SLC10A2, IFITM5, HOXB13, TMOD4, SLCO1B3, AMPD1, LPA, PRR20C, GC, WFIKKN2, CYP2E1, STAB2, FBN2, OTP, MC2R, PRL, MCCD1, NOX1, SLC6A18, TNNI1, IL1R2, TMEM52B, VSIG1, TFAP2D, CYP2D6, MYL11, CLTRN, PPP1R27, ASCL3, KLK2, APOA1, NCR2, GH2, FCN3, FDXR, NCMAP, CPA1, CHRNA10, IFI30, HRG, CYP21A2, MUC5AC, FAM9C, CHRNA1, TNNC2, MYBPHL, MBL2, CRP, LIPF, PRSS1, SLC6A3, AQP12A, MYF6, LYZ, SLC9A4, TCN1, ATP4A, APOH, PRR27, CFHR4, FGF4, FCN1, FOXE1, CYP11B2, LRRC30, BIRC7, INHBE, PZP, APCS, ATF5, CYP2A7, RDH16, ADH1A, HTR3C, PPDPFL, SLC7A9, SMR3B, ZG16B, CEMIP, PGA3, PCNT, HBB, KLHDC8A, PROK1, CA3, RLN1, CALCA, RYR1, SPIC, HSD3B2, DKK1, KLHL33, MYOD1, IAPP, AKR1D1, CLEC18C, ANKRD30A, PATE4, SLC26A7, MIOX, CD80, PROC, ANGPTL7, IL4I1, SERPINA7, CLPSL1, PYGM, SLC22A11, SLC10A1, CELA1, MS4A12, CCL25, CA9, CD226, PRR4, HIRA, ITGAD, VTN, CPB2, SERPINA10, MUCL3, SLC12A1, XYLT2, UMOD, CRISP3, CSHL1, REG3G, SLC4A9
Column: 41598_2019_43829_MOESM3_ESM.xls-557_tissue-spec_x_10-ensembl_gene_id
Caption: Tissue-specific genes constituted a small fraction of all human protein-coding genes (Supplementary Data **1**)  Dataset 1

Genes (552): WFIKKN2, CPS1, CLC, MYL1, AMPD1, DEFA6, GNRHR, C8G, CRYGN, MUC7, SFTPA2, NAALADL1, BSND, CALCA, MC2R, SLAMF1, PROP1, GAS2L3, SERPINA11, STAC3, TNF, AQP2, HOXB13, TM4SF20, POU1F1, CTRC, GP2, IAPP, APOC2, GKN1, OVGP1, KRT24, OR10H1, CYP2C9, MYO15A, NCR2, SMR3A, SPP2, APOC3, MAP3K15, SBK2, AMY1A, ATP4A, TFR2, ACP3, PRX, RYR1, CDH16, PDX1, TNFRSF10C, LPO, CXCR2, CHRND, MYH2, ASGR1, NXPE4, FGF4, FAM229A, CD80, KLK1, PYGM, SYCN, TMEM207, SLC7A9, RAPGEF6, ATP6V0D2, MS4A10, LEAP2, APCS, MGARP, MASP2, UGT2B10, CPO, OR10G3, BPIFB2, GHRHR, R3HDM4, FOXE1, SMR3B, GPR50, CLPS, GLYATL2, CHIA, KCNE2, ADH7, GHRL, CA5A, A1BG, CYP17A1, ITGAD, F13B, ANGPTL3, MUC5B, MIOX, CD300LD, ZNF280A, ASGR2, CD70, CHRNA10, MUC12, CACNG1, REG1A, NOX1, SEMG2, SLC22A8, CPB2, TFF1, GH1, JPH1, FETUB, PROK1, RAPSN, ADH4, SLC10A2, SCGB3A2, HBA1, IYD, ANXA10, SLC17A2, CA3, SERPINA6, CALHM6, ALPI, CFHR1, SLC5A2, RAP2C, PGLYRP2, BABAM2, INHBC, PIP, PPY, MS4A12, SLC26A7, MYOD1, CFHR5, DEFA5, LHX3, F9, BMP10, CYP2D7, SCGB1A1, MAT1A, CHRNA1, DYNAP, MCCD1, HPX, DKK1, PATE1, CYB561A3, CEL, TSHR, VGLL2, CYP1A2, FHL3, AVPR1B, SERPINF2, DUSP29, NR1I3, CYP11B1, MYBPC1, ANKRD23, CLPSL1, MC3R, CSHL1, GAST, TG, SLC4A5, TNNI1, ODAM, PPDPFL, GC, MYH8, KLHDC8A, CFHR2, PZP, SLC4A9, FBXW12, SLC30A8, TMOD4, APOH, STAB2, ATP2A1, KLHL41, CLTCL1, FCGR3B, CYP2A6, RNASE8, MUC17, CA9, SLC5A10, CFHR3, CELA2B, UPK1A, PTF1A, KCNJ1, UROC1, ADGRE3, NPPA, CXCR1, CD5L, SERPINC1, MNDA, LRRC30, SEMG1, TGFBR3L, AMY1B, CGA, INHBE, SLC34A1, MBL2, CELA2A, SLC12A3, FOXB2, FAM9C, APOA1, HBA2, CHRNG, HGFAC, LECT2, CEMIP, DRP2, TCN1, SLC22A11, AMY2A, CLCN1, TSHB, MYL4, AQP12A, HCRT, IL4I1, HBM, KRT76, PON1, NLRP12, CFHR4, CPA1, MUC5AC, AKR1B1, CPB1, FBN2, AKR1C4, C8B, CLEC18C, PGA3, CTRB1, FGA, CSN2, PROK2, LHB, SDS, CYP11B2, HBD, CUZD1, CELA1, FFAR2, FDXR, HSD3B2, SLCO1B1, ADH6, TDO2, FGB, BAAT, SULT1C3, FGG, VSIG1, MUCL3, APOA2, KLHL40, ATP4B, CEACAM7, BSX, KIRREL2, AMY2B, BPIFB4, CELA3A, SLC13A5, HTN1, ATF5, LIPF, TSSK4, IFI30, PRL, CTSE, PGLYRP1, AMY1C, TPO, UMOD, ACTN3, CTRL, POTEM, REG1B, MYF6, FXYD4, MS4A15, SLC22A1, VNN2, IDI2, TTC36, CYP2D6, HP, STATH, NFE2, CTRB2, AVP, PLA2G1B, GNLY, SPIC, MYOZ1, IFITM5, APOA4, OR10P1, AMBP, TNNT1, PAX2, SERPINI2, PRR20C, PPP1R27, OR6B3, MYOT, AGER, NEB, SLC26A4, CYP8B1, ITIH1, KLHL33, F7, TFF2, AS3MT, HTN3, TMEM174, MYLK2, CELA3B, AQP12B, SLC22A2, FCN3, PLG, KLK3, AFM, MYL7, SLC6A3, SMTNL1, DEFA1B, CCDC7, CYP21A2, KLKB1, CYP2B6, FABP6, SLC12A1, PGA4, UGT2B4, RDH16, SELL, PRH2, CPA2, SERPINA7, SFTPB, CYP11A1, TTPA, TFAP2D, CRP, NEK1, HRG, NEUROD4, FGF19, PNLIPRP1, NPVF, SLC25A47, CLCNKB, FDX1, NPHS2, ABCG5, CYP7A1, RAX, SFTPC, G6PC1, FGF6, AQP6, RLN1, OR6B2, CLRN1, CACNG6, SAA4, CYP2E1, SLC9A4, SERPINA10, SOAT1, XYLT2, SLC7A13, UCP3, ALOX15, NXPE1, PCNT, SLC6A18, MSS51, RBPJL, TGM4, CAPN14, HAO1, ANKRD30A, DHRS2, PAPPA, IL1R2, ADH1A, HBG1, HBB, CACNA1S, CASQ1, CAMP, COL22A1, CLTRN, SLC25A37, LALBA, SFTPA1, GBP7, YIPF7, CYP2C8, STAR, CCR8, AKR1D1, PRAMEF10, VTN, CCKAR, PNLIP, GH2, RAG2, MYH4, MYH1, NCF2, RNASE2, HBG2, MEP1B, TRHR, PSG5, ANGPTL7, TNNI2, LBP, SLC22A6, CCL25, UCN2, MYBPC2, KLK4, IFIT1B, AHSG, C8A, CLEC18B, G6PC2, GRK1, HSD17B6, PLGLB2, TRIM72, MYBPHL, LTA, SLCO1B3, ALAS2, SERPIND1, BPIFB6, POMC, GKN2, SPINK1, COLEC10, GIMD1, F2, C6orf58, RBP2, REG3G, SLC22A13, BMP8B, CYP2A7, LPA, WHR1, ORM2, PRG3, OR5AK2, TMEM181, SLC22A25, ALB, PRR27, PATE4, NCMAP, PRSS3, TNNT3, ITIH2, TMEM52B, ACOT12, PGC, LGALS14, FDCSP, AGXT, CD226, APOA5, TNNC2, UPK2, ZG16B, GPR119, ZP4, GYPB, SLC10A1, FGF21, ERP27, SLC22A10, NR0B1, HIRA, MME, INS, KLK2, SFTPD, FPR1, FAM163A, BPI, SLC22A12, NPIPB8, AHSP, ASCL3, GIP, PROC, FCAR, PRKAG3, FSHB, BIRC7, C9, MYL11, AICDA, PRR32, ART1, OTP, OTOP2, HTR3C, JSRP1, CPN1, OXT, PGA5, F12, MALRD1, PMCH, LYG1, CRISP3, SLC27A5, HMGA2, LYZ, MPZ, CST7, SI, RTP3, PRR4, ATP6V1G3, FCN1, APOF, CCL22, TAT, ORM1, PDILT, PRSS1
Column: 41598_2019_43829_MOESM3_ESM.xls-557_tissue-spec_x_10-gene
Caption: Tissue-specific genes constituted a small fraction of all human protein-coding genes (Supplementary Data **1**)  Dataset 1

Paper: PMC6510781 (part 1 of 2)
